Source: Rummagene, which extracts columns of genes from supplementary tables. Genes are given as human symbols even where the study used another organism, and not in the table's order.

Genes (124): ACP2, ADGRG5, AKT2, ANTXR1, AOC3, ARF4, ARF5, ASIC4, ATF6, ATP13A2, ATP4A, ATP5F1B, ATP5F1C, B3GNT3, BAP1, BIRC3, CACNA2D1, CALD1, CANX, CCDC47, CCDC8, CCNF, CDC50B, CFTR, CHST8, CLEC16A, CLEC18A, COPS5, CORO1A, EMC1, EMC2, EMC4, ESR2, FGFR1, FLOT1, FLT3, FRAT1, FSCN1, FZR1, GAA, GAL3ST2, GDPD5, GGT5, GGT7, GORASP2, GP9, GPC3, GSK3B, HEATR3, HNRNPH1, HSCB, ISG15, ITFG1, ITGAD, ITGB7, KCNH2, LDLRAD1, LGALS9, LMBR1L, LNX1, LRRC59, MAPK9, MOV10, NAAA, NDUFS2, NDUFS3, NPC1, NTRK1, NXF1, P2RY6, PDIA4, PDIA6, PEBP1, PLEKHM3, PLXNB2, PODXL2, POMK, RAB1A, RAMP3, RB1CC1, RER1, RNF128, RNF130, RNF149, RNF4, RPA1, RPA2, RPA3, SCYL1, SEC61B, SIRT2, SLAMF9, SLC4A2, SPPL2B, SSR2, SUPT5H, SYNE3, TAS1R3, TEX101, TGOLN2, TM2D3, TM9SF4, TMED10, TMED2, TMEM106B, TMEM205, TMPRSS11B, TNIP2, TOR1B, TPCN2, TRHDE, TRIM67, TSHR, TTYH1, TTYH3, UBL4A, UNC93B1, VAPA, VIRMA, WNT4, YIPF5, ZNF598, ZNRF4, ZRANB1
Column: CAM4-13-e70448-s001.xls-Biogrid-CENPH

Genes (47): AARS2, ABCB8, ABCE1, ANXA1, ATP13A2, ATP4A, BAP1, BIRC3, CACNA2D1, CCDC8, CENPH, CFTR, COPS5, EMC1, EMC2, EMC4, ESR2, FLOT1, FRAT1, GPC3, GSK3B, HEATR3, HSCB, ISG15, ITFG1, LGALS9, MAPK9, NDUFS2, NDUFS3, NPC1, NTRK1, P2RY6, PDIA6, PEBP1, RNF4, RPA1, RPA2, RPA3, SPPL2B, SUPT5H, TEX101, TMED10, TMED2, TTYH3, UBL4A, UNC93B1, ZNF598
Column: CAM4-13-e70448-s003.xls-CPDB-LNX1

Genes (31): ATP13A2, ATP4A, CACNA2D1, CCDC8, CENPH, CFTR, FLOT1, FRAT1, GPC3, HEATR3, HSCB, ISG15, KSR1, LNX1, MAPK9, NDUFS2, NDUFS3, NTRK1, NXF1, PDIA6, PLXNB2, RPA1, RPA2, RPA3, SPPL2B, SUPT5H, TM9SF4, TMED10, TMED2, TTYH3, UBL4A
Column: CAM4-13-e70448-s002.xls-signalink-MOV10

Paper: PMC11609576
